Paper: PMC10894237 (part 4 of 23)
Gene lists read by software from the paper's tables and supplementary files (Rummagene). Names were converted to human gene symbols, whatever the organism studied; row order is not kept.

Column: 41467_2024_45902_MOESM10_ESM.xlsx-Tab3_GSEA_GMT_Gene_Set-Unnamed_10
Genes (331): GPR37, SPAG5, ARCN1, ARRB1, PLK4, APOL3, AIFM1, SELPLG, STC1, NDUFS1, ATP2B4, PLK1, GDA, AHNAK, ALX4, GLRX, ELAVL1, NR3C1, SCNN1A, PAFAH1B3, DIO1, MTIF2, SUCLG2, TACSTD2, ANGPT2, CHD6, ADAMTS1, POLD1, PF4V1, SLC2A6, IPO4, IFI27, EFNB2, IGFBP5, CCND3, ITGB5, ANKRD1, IGF2, RNF213, SLC39A4, KIAA0586, PHLDA3, TUBA1A, HOXA5, ERRFI1, EFNA4, FGF2, RORA, SRSF2, PRSS12, APCDD1L, PCNA, HNRNPA3, MYH9, CALB1, ALMS1, F2RL1, FXN, P2RX4, ACYP1, TRIM29, ARF1, BCAR1, SSX1, ADAM2, HK2, ATP7A, ANKRD17, SERPINE1, POLR2K, ARRB2, TNNT3, ARHGAP12, APLP1, CLEC2B, GALNT2, CDC42EP2, ANGPTL4, CDH1, ZNF667, SEMA6A, SP100, FNDC4, DAGLA, AP1S3, ZNF777, CDC20, UBE2C, OGDH, CHRAC1, ACTN1, IRX5, NXF3, MYCN, DHTKD1, FGL2, ADAM18, GPR37L1, BCL2, ADK, ALG13, CDH7, NAP1L3, CEBPB, AOX1, MAPK1, ATF4, C1orf116, PSMA2, AMIGO2, BDNF, VASH2, ANKRD49, HPF1, AMPD2, ANKRA2, ZNF70, GADD45A, PIK3CA, MYOG, RYK, ENAH, ALDH3B2, ATM, ANKRD46, ADGRG1, CMTR2, ACSL3, CD55, GTF2A1, TEX15, ATF3, CASQ2, PAPOLG, KYAT1, H6PD, ANKRD37, HDAC1, DYNLT3, MRPL40, MEF2A, TYMS, CER1, IL11, CYFIP2, H2AC6, DDIT3, SERPINB7, TSFM, LOXL2, THBS1, SCTR, SDHAF3, SEMA7A, MYL6B, E2F3, CD36, MT2A, TYMP, APPBP2, ABT1, NDRG1, ASF1B, TXNIP, COX5B, AGAP1, TP53, CHI3L2, CRAT, AXL, MACROH2A1, KANK4, BAK1, CATSPERG, AMPD3, BOP1, MDM2, RPL32, NFKBIZ, PARP1, ADGRG6, DHCR7, LOX, EBF1, FAP, SIKE1, CDV3, NUDT21, MPO, FRS2, HSPH1, FOXN3, ARL5C, AGMAT, CASP4, TMPRSS2, SLC39A9, PGM2, RICTOR, DUSP4, ZMYM4, COX6B1, YWHAG, ACSS2, ASPN, XIRP2, MYH10, RBAK, PAWR, HVCN1, ABCE1, GATA1, REEP2, NPY1R, CRIM1, COL11A1, AKR1C1, FZD1, SKI, CCT2, PRPF8, DONSON, ALDH1A3, RECQL, VEGFA, IDH3B, RNASE4, MBD1, GADD45G, CENPE, FUBP1, ERBIN, CD5L, NRP2, CENPF, CSF1R, MAPK14, PLN, TRAF5, G3BP1, CCT6A, HDAC9, SLC39A7, GAPDH, EMC8, BUB1, NPY, CDCA7, PXDN, OSER1, KIFC2, SOX4, MIS18BP1, CAMKK1, TRAPPC6A, ANXA1, ASS1, IER3, ARL4A, KANK1, SLC1A4, CERS6, HSPA5, FSCN1, ABLIM1, DDC, TNFRSF10B, DKK3, PIK3CD, HIRIP3, VIPR2, AKT2, SCN10A, UPF3A, SLC4A1, CDCP1, EFEMP2, AKAP7, STXBP1, TECRL, ST6GALNAC2, THBD, RCHY1, CASP8, PSMD4, RSPO2, BTG3, ARPP19, H2AC19, CTNNB1, CHIC2, RAPGEF1, NRXN3, C7, APOD, RPL6, NT5C3A, SMN1, CAMSAP1, ADAM10, AGTPBP1, NASP, TENM2, BRCA1, AGL, APEH, GAGE12I, CUX2, JMJD1C, EEF1D, GPR35, GYPA, ATOX1, TFDP2, ADSL, CCNG1, KIF15, AKAP1, DOCK4, ADAM8, GMNN, AP2A1, C1QTNF6, ATP6V0A4, RPRM, CKAP4, RUVBL1, LMOD1, ACTN4, TRAF6, CDKN1A

Column: 41467_2024_45902_MOESM10_ESM.xlsx-Tab3_GSEA_GMT_Gene_Set-Unnamed_11
Genes (347): ALK, COL1A2, CACHD1, ATP2A1, PCLO, CCNA1, ZMAT3, CPT1B, ACTR1A, DDB2, AHNAK, FABP4, MACROH2A2, ARL6IP6, AKR1B10, BRAF, ZNF44, LCK, CRIM1, PARD6G, TAX1BP1, ADAM11, TUBGCP3, EMP3, CHTOP, ARHGAP28, CAST, PRELID1, BDKRB2, NAV2, TAF9B, MAP4K4, ACACA, RIMS2, COL6A2, NNMT, P3H2, ACVR1, DDIT4, ARGLU1, ASNS, CCDC174, CENPN, EGFR, TAS2R4, TNNT2, ATF3, AGRP, H2AC18, SLPI, DDR1, RAD50, HLA-B, ADSS2, IL6ST, HMGA1, ACTR3, H3C12, CLCF1, COMP, ANKRD46, SREK1IP1, AMOTL2, NHLH1, ADAMTS12, TOX2, GTF2H3, SNAI1, IGFBP3, GCNA, CCDC134, AKAP6, PIK3CB, SCOC, MMP12, SUPT16H, STAU1, PRAME, TTK, ALDH7A1, GSTO1, APPL1, TWSG1, ANKRD27, SOX11, SLC1A5, ARC, MRPS16, ANKDD1A, NCOA6, SAPCD2, RRP1, TJP1, CD83, TP53INP1, MGAT5B, CPB2, MIOX, PSMA1, BCAT2, ABCF1, MXRA5, BEST1, ANXA3, FGF5, B3GNT2, FOXF1, AP3B2, CLDN15, COL4A3, CIITA, TARDBP, FOS, GOLGA5, SLAMF1, TPM1, FOXO1, EFNB3, COL12A1, GAB1, NPM2, MKI67, DIO2, H2BC5, CALU, LILRA4, BCL7A, RPS10, BMAL2, ALPL, MDM2, KCNH2, ALDH4A1, TRIM69, ST6GAL2, VDAC2, SLC30A10, ECHS1, MEOX2, STC1, SLC18B1, AIMP1, PSEN2, TXN, PHLDA1, TPI1, CASZ1, TFAM, ANAPC5, MYH11, ADM, MORF4L2, BMI1, MAF, NUPR1, ARHGAP22, CPLX2, ARRDC3, ANKMY2, KRT81, HADH, SOAT2, HSPB8, RAD51, LRBA, ITGA1, BRD2, AANAT, LRP8, ALDH3A1, JUN, ADAM2, CCNG1, AMBRA1, SGTB, TINAGL1, RUNX2, EDIL3, ECI1, ZNF226, CTU2, CAMTA2, TNFSF10, EMP1, ACTL8, AHCTF1, ABCE1, MXI1, AMPD2, DDIT3, CCK, HUWE1, SLF2, PLP2, HOXC8, CDC25C, SPATA20, CXCR4, GAGE2C, TRMT9B, HDAC4, MYO19, HIF1A, APC, PLPP3, ESCO2, HDAC10, CCNA2, RARA, MCM2, RB1, CYP1B1, DCBLD2, HDAC2, ZNF267, STK4, ZNF414, HEY1, ST8SIA2, SLC39A8, CCT7, PRKCA, ABCB7, ADD1, MYCL, KIF2C, ASTN2, EED, GRAP, AKT1, ENO3, FAABTP, PLXNA2, SPRY2, COX6C, PDLIM5, NDUFAF4, BEX2, PLCG1, MIS18BP1, PSME1, DLK1, ASF1B, AGTR2, HK2, DCX, SLF1, RUNX1, COL15A1, C11orf86, NUP205, PRSS12, STARD7, INS, JAK2, LSM6, ANKRD52, BST2, PRDX1, ATF4, BORCS8-MEF2B, ATF7IP, FGF20, ADCY3, SLC39A10, POLQ, PDZK1, CMTM5, NAP1L4, PMS1, NDUFA2, SELENBP1, DUSP6, PI15, AKR1C2, NOTCH2, ADGRB3, CDH1, NSF, ASCC1, HMGA2, ZNF655, CIBAR1, SWAP70, MT1F, SSX1, GSTP1, CDH3, ACOT7, CDKN1A, ANXA2, BUB1B, WT1, TRIB1, GSE1, GREM1, BUB3, CCT3, COPA, IGFBP6, EPHA5, POMP, CDC6, MCM4, SLC6A13, CHAC1, EEF1G, ADRA2A, DOCK4, TAP1, OGA, FOSL2, AMOT, CHST7, NOTCH4, CPEB1, SLC12A3, PKIB, MT1B, MYL4, TNNT3, TUBA1A, TXNL4A, PDXP, CREB1, PHGDH, APCDD1L, COL9A3, NOD2, CUX1, TMEM45A, TFRC, NDUFS4, DDAH1, HSPA1B, S100A11, TMEM11, TNFRSF9, ADAM20, GRB10, PSMA3, BTBD2, RGS4, GSK3A, TIGD5, IFI16, AGPAT3

Column: 41467_2024_45902_MOESM10_ESM.xlsx-Tab3_GSEA_GMT_Gene_Set-Unnamed_12
Genes (337): EPHX1, CLK1, CCNG1, KANSL1, CTH, IGFBP3, SLFN5, LEF1, CKAP5, RB1, AHNAK2, AKR1C3, ASIC4, ANAPC4, CPED1, CFTR, HAX1, TRIP11, EEF2, PMEPA1, PTPRJ, ADAM10, NFAT5, WSB1, NUPR1, ELAVL3, MACROH2A1, LCOR, EXOSC1, NCOA1, VGLL1, ADRA2C, M6PR, CRIM1, PKM, TTC38, AHCY, PSMA2, AKAP8L, ATOH7, KCNJ5, CDADC1, DDR2, CLU, HELLS, PGF, ASB4, UBQLN1, NMRK1, BMPR1B, TRAP1, ARL6IP1, NDRG4, VEZT, IPMK, SUOX, TECPR2, CDKN1A, CSRNP1, INPP5D, AKIP1, UPK3B, PKP1, CDKN2C, ZNF337, MYOM2, MMP23B, SLC39A8, APEX1, CRTC2, ALKBH4, SYCP2, MSI2, KDM2B, IDI1, PYCARD, BGN, MAN1A2, AMOT, GJC2, BCL2L11, DTNB, RUNX3, CREM, PPP3CA, NPM1, PIP5K1B, ADAM30, CDK3, TENM2, CCNA2, FGF22, ATAD3A, DUS2, CDKN2B, CSF1R, SCG5, ACIN1, EPHB4, GABBR2, PRC1, CCDC184, ALDH5A1, CSNK1E, BRD3, ITIH2, TNNC2, SIAH3, SEMA4A, SCN2B, EGFR, MYL11, MPP7, CLSPN, LDHA, CYP4F22, ARL14EP, ADD2, YTHDF2, ANKRD1, H2BC26, ZBTB18, B3GNT5, MYBPC2, SPTAN1, PRKCA, NOC4L, DLX4, TRPS1, EPHA2, MCM3, SLC2A1, NES, PPDPFL, GADD45B, RAD51, HYOU1, GLI1, EREG, ZC3H7A, ARF1, UQCRH, SRSF6, EEF1E1, AFDN, PLCB1, PA2G4, ADCY3, TMCC3, NQO2, MTA2, TCOF1, PCCA, PAICS, ATOH8, POLR2D, TSPO, RELA, NFKBIE, CRKL, SAMD9, AHRR, COL4A1, FBXL13, FOSL2, NFKBIA, RASSF2, MFN2, ITGB5, RRM2, CDK6, PBRM1, CSRP1, ZXDC, ISL2, TCEAL8, TEX14, ANKRA2, BCLAF1, DNMT3B, ALDH3A1, SIN3A, SCN4B, ARL17B, ADCY5, THBS1, MBD1, EOMES, SLC3A2, PPP1R3C, USP39, DOCK11, LGALS3, VCAN, HGFAC, RADX, ANKRD36, RITA1, SLC4A8, PIMREG, TIAM1, ATM, ABCG1, DIO2, ECE2, ASPHD2, ADAM20, KLC1, BZW1, DAW1, RPL34, BCKDHA, ACP1, IPO7, SLC30A10, TTK, HRK, MYCN, CCL20, ISG20, TGM2, SLC39A3, NR2F1, TNFRSF11B, CEP20, ANKRD28, GINS1, RRM2B, SLC30A7, CCDC74A, PIK3C2A, BLVRB, HIC1, BIRC7, CACNA1A, PSMA4, DLGAP5, CCNG2, MCM5, NHLH1, TRIB3, FGFR4, IKZF5, AKT1, DAPK2, NIBAN1, MTMR9, MYH10, HDAC11, NRP1, ATP6V0B, LDHB, GPX1, ID2, ARL4C, FASLG, MORC4, EPOR, ALDOC, CXCL12, ANKH, AOC3, PRDX6, AQP3, PTGES, ALDH1A1, TBX3, FAM241A, SNAP23, MAGOHB, ZSCAN18, STX2, ASPH, CDK7, U2AF2, TPD52L1, CCNE1, LBH, NRIP1, IL6, AUH, APAF1, GBX2, ANKRD13B, SMOX, PAPOLA, ST3GAL6, ADAMTS4, CHD1L, KIAA1549, PPP2R5E, MYOG, RSF1, ANKRD40, COX7B, CDCA2, TSEN2, MEF2D, BCL11A, CA12, ARID5B, CDYL, RRM1, PFKFB4, SGCD, SOD2, P4HA2, CCT8, RHOBTB3, PSMD6, NDUFS8, CASQ2, PHLDA1, MYL6, CBL, DDX60, DNAJB9, TTC39B, TACC2, ADCY9, ZNF185, CCND1, ANKRD55, RBFA, CCT4, SYT1, EIF2AK2, PKP2, NDUFB5, ACSS1, ANGPT2, MEF2C, KCTD3, ERRFI1, ZMIZ1, DIS3, IL15RA

Column: 41467_2024_45902_MOESM10_ESM.xlsx-Tab3_GSEA_GMT_Gene_Set-Unnamed_13
Genes (341): DCN, MED30, TGFB2, MYOD1, FBLN7, CENPF, EVI2A, HDAC6, CCN2, IL1A, PSMA3, MEF2D, ARHGAP8, ANXA6, HAP1, CRIP1, ADRA1B, CLIC4, NAA15, ACSL4, CBLC, ALOX5AP, GINS4, ALG1, MSRA, ETHE1, FANCI, AKR1C3, CLCF1, ADH7, POT1, SLC26A2, RPS11, MAF, DDX42, EMP2, ALDH1A1, PSG4, PEAK1, COQ8A, KLHL41, SLA, ULK1, FKBP14, MCPH1, POLE2, CPEB3, BRD4, H4C16, LGR5, MZF1, ACO2, ALDH7A1, WRAP73, PBX1, ANGEL1, RNPS1, ANKRD13A, KCNC2, PRR16, CDC26, BEST1, ADAMTS6, PTGS1, HMGN1, PAPPA, ZNF844, IGFBP3, CAB39, BUB3, SDHB, ADARB1, FOLR3, MYBPC1, CCL2, INSIG1, GYPE, ASMTL, DHX9, GDF10, PSMA5, FBP1, KLK6, MAPK8IP3, RRAGD, TCHH, CCND2, GPI, BACH1, ZMYND8, CPA3, PTPN11, IGF1R, CD1E, ACTR2, NAP1L1, MCL1, AIM2, FBL, CASP9, CCND1, NOTCH2, H2AX, SERPINE1, E2F2, DHCR24, COL7A1, SERPINB8, PDLIM4, DZIP3, PHB2, ATP6V1A, SFN, RBBP4, SOBP, CDKN2A, DDX39B, HGD, ERCC3, IPO8, AGTPBP1, NCOR2, DDIT3, CFLAR, FBLIM1, AXIN1, CRYM, MBD3L2, SLC39A10, GAREM1, SMO, GPR149, NMS, LDB3, NQO1, EXOSC7, SAMSN1, DDR1, ZMYM1, PLN, STUM, TOP2A, HYI, PRKCA, MED27, SOX2, ID2, SNRNP40, ATXN1, PSMD7, IGFBP4, ATP5F1C, DMAC2L, RACK1, SET, GPX5, GPC4, AKR1B10, GALNT6, HK2, SMARCA4, ADGRB1, LAS1L, NEBL, DNAJA1, PKIA, LONP1, AXL, NTS, ACVR2B, HMGB1, PARP16, SEC23IP, RIGI, ANXA3, EDN1, NFIC, ANKRD36, PBK, SRRM2, TRIB3, RITA1, ATP2A1, TMEM38A, EPHA5, LHX2, RELA, SLC30A2, ELAVL1, H2BC18, CASP4, VGLL3, S100A6, TP53, LIF, CCDC73, TTK, PDE7A, FUT8, CDH3, THY1, TMPO, MYL11, CEP104, GPC6, DKK1, GLRA1, DCP1B, PDCD6IP, ART1, LSM11, DNA2, ACTC1, DCTN3, MYC, ARL4A, FAS, KCND3, MOXD1, ATF3, MTX2, CYLD, VRK1, GCLM, GPC3, AQP3, ATP8B4, GMIP, AGR2, RABEPK, BMP5, MEST, GSK3B, DHRS3, JOSD2, CHAC1, NDC80, TNFRSF11B, FHL3, CCN1, PRL, ANKS1A, EI24, ARHGAP26, COL4A2, AURKA, FGF23, RACGAP1, ETV5, ASPM, MN1, CCT5, BRD2, MLPH, OPA1, RAB38, HEYL, CDA, UNC93B1, CAD, TMCC3, EGF, AHSA1, TFRC, CDC6, LMAN1, RRM2B, APRT, ENPP2, MC5R, FAM13A, NCAPG, BARX1, EXOSC5, LYSET, SCN3A, ABHD11, NUP58, SPTB, WLS, CDH11, MYLK, NME1, RAPH1, DEPP1, ARFIP2, COX7C, FAIM, PMAIP1, SCIMP, SLC30A5, TWSG1, RPS6KA2, DYRK1A, KMT5A, SMAD7, CORO1A, KLK12, CENPV, CTSD, EGR1, ATP2B1, CACNA1B, HTR1D, EIF1AX, ABCB7, NFASC, CDYL2, RAB3B, ABCA1, CGAS, ISG15, DEGS1, ADAM30, P2RY1, VSNL1, STATH, TCF12, CCNF, APLP2, PGPEP1, CXCL3, CD53, SLCO5A1, PDCD2, ANKRD28, MDM2, STK26, ANXA10, YWHAQ, HDAC2, ANKRD44, GJB1, CYP2E1, TRIM35, TGFBI, CDC40, SLC3A2, PRUNE2, ABCD3, ADCY6

Column: 41467_2024_45902_MOESM10_ESM.xlsx-Tab3_GSEA_GMT_Gene_Set-Unnamed_14
Genes (344): NOAZFP, SLIT1, CCL4, DGAT1, ARSI, HSF1, AFF4, AVPI1, KMT2A, CCNH, RGCC, ARRDC4, CACNA1C, LOX, NEBL, GFRA2, UNG, C11orf86, ALPK1, CCNA2, PRDM2, BGN, SLC7A11, MYO9B, BTG1, FILIP1L, RAP2B, JAK3, TUBB4B, CCN1, UBA7, APOA5, ATF3, HIF1A, DDIT3, ADCY7, FEV, NKD1, ADGRE1, H2AC6, HMGN1, MGAT5B, CCNL1, UPK1A, ANKZF1, CASP3, ARL4C, MT1G, CDC27, NCOA3, MYH6, EDN3, PSMA5, AMIGO2, ZC3HAV1L, SOX4, FSD1, NEU1, DDB2, CGN, RNASEL, SLC35A1, RHEB, PLEKHF1, FDXR, RSF1, ACTR10, GLUD1, TKTL2, CMTM3, SERPINE1, AKAP1, GAS2, MRPL15, CACNA2D2, ADAMTS7, NAP1L2, CCT6A, IL1B, HSD17B1, LY86, ITGA7, ACTA1, PAIP1, SDC2, PDXK, LAMA2, VGF, ARHGAP12, PPCS, EIF2S1, BAG1, TDRD3, SEC23A, PBXIP1, SRC, ISG15, FBLN5, TNFRSF1B, ALK, DUOX2, PRKAR2B, APOE, CEMIP, SLC5A3, SKP2, MXI1, MTA1, UGDH, ANXA8L1, AKT3, DDR2, CFAP47, ACTB, PRDM11, CD79A, BRD4, PREX1, SUMO3, TMOD1, NGFR, DICER1, CFAP70, LMNA, SLC39A12, HOXA5, CARD10, FBXO17, RPS8, RPS12, KIF11, DGKZ, ABHD17A, SMPD4, NEK6, LARP4, BRD9, SF3A3, ADH1B, PSMA4, BCL2L1, H2BC9, TSKU, TNFRSF19, AP4E1, HSPA4, TMEM106B, MISP, CDCA8, CCNT1, GPI, LIMCH1, CD3E, H2AZ1, RRP12, NDUFA10, PRICKLE1, MDFIC, PLK1, ATP5F1E, ADH7, ADD2, MYL3, PSMD13, SNTB2, RDX, LAMB1, RPS13, ANKRD11, BIRC2, MYBPC2, IFT140, ALG6, ASCL1, CLCN3, NCBP1, DDIT4, STK26, AKR1C3, IGFBP5, NIBAN1, VSNL1, EMILIN2, CA14, RFC1, PAPPA2, LLGL2, APOBEC3B, MCAM, SLC30A1, RYR1, FADS1, TRAPPC12, PHF19, ALDH1A2, HPDL, FAM149A, ANO1, ZNF395, ADAM8, INSR, ITGB2, MYF5, TANC1, BCKDK, MAST3, CHCHD4, BAD, EPHB2, ADGRB1, EZH2, CYP3A43, TMEM120B, CREBRF, VCAN, APIP, ZMAT3, ACTG1, DGUOK, BRIP1, LSR, PLK3, CXCL8, IPO9, ADAMTSL1, GALNT5, CCDC85B, GADD45A, SRM, RWDD3, EGR3, ENO2, ADAR, ACTL6A, SOHLH2, EGR1, PPP2R2A, GYPC, YWHAZ, NNT, MXD1, FYB1, SLC39A1, CTSH, PLCG1, ACTA2, SCO1, NUP160, PPP1CC, CABLES1, HLA-C, CNR1, DRD3, TSPAN12, SPANXB1, ELOVL6, CSTF1, TAF1, BBC3, PSME4, HDAC3, NT5C3A, FGF3, SGK1, SPTBN1, EIF3D, PPP1R3C, COX8A, RARB, AFM, ANLN, CACNB3, MAP2K3, ADAMTS5, HSPB8, CDC5L, ETV5, ASNS, RASSF4, NPRL2, H2AC16, ZXDA, KLF9, ANK1, LRIF1, C6orf15, RBBP6, CDH3, SGCD, SMC2, AKT1, HAUS7, TGIF1, METTL14, EHD1, AJUBA, RAN, TXN, CCNE1, LDHA, IL10RA, HOXC6, DYRK2, MYOM1, CTH, TREM2, KLHL11, HBP1, INSIG1, AUTS2, P4HA2, MYOZ2, ENGASE, PPP1R12A, TNFRSF21, FOSL2, ANKEF1, AKR1B10, CFD, ALG14, SIRT1, PSMA6, MORF4L2, MAP3K7CL, PRDX4, SPRY4, CDC42EP3, AR, UPK2, MCUB, MAFF, BOP1, GNAS, SLC27A3, OLFML3, BHMT, GAS1, PPP2R2D, NPL, ITGB1, C1QTNF2, MAP4K4, APBA3, NECAP2

Column: 41467_2024_45902_MOESM10_ESM.xlsx-Tab3_GSEA_GMT_Gene_Set-Unnamed_15
Genes (329): MYH3, CCDC92, PKIA, RCN3, PSMA7, KIF20A, ZNF106, PTGR1, CSF2, TMEM187, INAVA, CADM1, BMP5, SBNO2, CAV1, ASB10, ENHO, GXYLT2, JUNB, HK2, TOP2A, DNMT3L, AJUBA, PRPH2, BDKRB1, MAN1B1, KLF10, PRKAR1A, ALKBH8, PAFAH1B3, KIR2DL3, F2RL1, NME4, ACTA2, FAS, CD99, XPO1, AQP3, THAP7, PMEPA1, PSMD8, CD68, ADGRE3, PARD6A, MAF, KCNE4, FAM107B, TXNDC5, SOWAHC, TRA2A, ATP2A1, ABCB8, TPGS2, ITPRIP, HNRNPA0, ADGRG6, DGKZ, TP53, IGFBP3, PPA1, C1orf54, TNNC1, HSPB1, DESI2, UTRN, BMP4, CACNG4, IRF8, NT5E, ALPG, EIF2B1, AFM, SIRT4, FZD7, CDKN2D, MIS18BP1, CKS1B, BANK1, BUB3, ATP5PO, SPRR1A, EXOSC7, VPS52, GDF15, HLA-E, SPOCK2, PKNOX2, LYRM2, ABT1, ARHGAP26, KIF16B, KCNA1, AVP, MCL1, SLCO4A1, VPS25, ATP13A1, TNF, CCN1, MCAM, MT1H, SIPA1L1, GAS6, CDK17, PLXNA1, PIGC, NFKB2, NCOA6, ADCY8, SLC2A1, SLC4A4, MAPK8, SLC2A5, SERPINH1, EPHB6, MS4A10, LILRA1, JAK1, USP30, IRF7, EIF5, FGF4, CACNA2D3, CDKN1A, IP6K2, PSMD6, CACNA1D, SOD2, U2AF2, APCDD1L, WNT5B, SNRPE, SIRT1, AP1M2, MKI67, BCAR1, BOP1, IGSF21, HNF4A, AKR1B15, RPL36AL, NCOR1, GAP43, ATP2B4, ALG14, TOB1, CIDEA, ADAMTS1, BTG2, ACOX2, MYL4, CD1D, ALK, EGR3, TM4SF19, SH2B1, OAT, SPTAN1, C8orf33, SPANXA1, FBXO3, ING1, TERT, SF3B1, ATXN1L, KLF4, HPRT1, TPM1, TOMM40L, NDUFB1, GABPA, FOXD2, AICDA, SPANXC, CLEC1A, ATP10B, TMEM97, HFE, BRAF, ANXA2, MEFV, ETV3, CRY2, FAM13A, CDK14, AP1S2, NAP1L3, CENPM, ZBTB10, RPL7, JUN, ARID1A, PALM2AKAP2, KBTBD6, GATA3, CPSF6, PDK1, CD248, CFAP58, DDR2, EFNA3, ATP5MC1, ALG2, ATF4, APBB3, ABTB3, TANC1, SH3BGRL, RITA1, AKT2, CARTPT, ARHGEF3, AP1B1, MSTN, STEAP2, EGR2, MMP9, PAX1, AMOTL2, NIPSNAP3A, LIPG, GPSM2, TNNT3, PDIA4, GPR3, NLRP3, PA2G4, BCL3, ELOVL2, PHC1, EIF6, BPGM, MEF2C, ARFGAP1, SGMS1, TP73, BACE1, CTDSP2, DSG3, GGT7, CES2, TSNAX, CSTF2, STAT5A, POLR1G, MYF6, NR1H3, ADAM22, CCT7, ADM, PLS3, SLC67A1, TPM3, DISC1, HDAC4, DDB2, H2BC5, DBH, CRMP1, POLR1C, CKMT2, SLC39A14, ACTR10, H2AC6, NUSAP1, CDK1, INA, ANKRD50, CD53, SLC39A4, EXT1, NEK2, ACTR2, KLHDC10, PARP9, BST2, TNFRSF10A, C3, LPAR2, AGPAT1, ARF6, SLC6A3, ARHGDIG, AOPEP, INCENP, RGS5, CCNB1, EIF2B3, LOXL1, SMIM7, SLC30A6, ATG14, ECT2, KCNK3, SLC30A2, OAZ2, CPNE7, EPB42, COX11, ANKRD17, PSMA5, SLPI, PRP4K, ENAH, CDK6, CCNB3, EXOSC2, BNIP3L, FLNB, CD247, HBEGF, CBX2, XRCC6, ARL6IP6, ASZ1, ID3, IGFBP6, LIG1, DAB2, BCR, COX17, CYC1, SOS1, CAMKK1, PTPN18, NF1, ZNF503, KAZALD1, ATM

Column: 41467_2024_45902_MOESM10_ESM.xlsx-Tab3_GSEA_GMT_Gene_Set-Unnamed_16
Genes (324): OGT, AMMECR1L, ACTR2, CAMKV, ID1, MYL1, PBX2, SORCS2, AIPL1, EVA1B, H2AZ2, PDGFA, MGAT4B, IGFBP5, JUN, PRDX4, KCNK7, WFS1, STXBP6, RP2, MYH1, ACD, MYH6, SNAPIN, TPK1, SIRT1, HOXA10, ATP5MC3, PEX13, ARHGAP20, FEN1, NGB, PLXNB2, NUP205, COPB2, STIL, SLIT2, TGFB1, HMGCR, SPATA1, OPHN1, SLC4A1, ARHGEF25, TNNC2, PHF21B, SLC16A2, SMAD1, EFNA4, CSE1L, LEF1, MCM5, BRD9, ANKRD50, PPP2R3A, DDAH1, DIABLO, BIK, ATAD2, CDYL, CSPG4, CDC37, MYOD1, CCHCR1, CLP1, RRP1B, ASB13, IKZF3, SLC35C1, ASPM, ANAPC2, THBS2, PGK1, SEC62, NDRG2, OPRM1, LPP, ANGPT1, KIF20B, PTPRM, CWC22, NNAT, BRD2, CSRNP1, AKT1, CDH11, AKAP7, SLC4A4, NIBAN1, ACACB, GRB10, HERPUD1, CPOX, DECR1, SOX8, EIF2S3, AICDA, CHD4, TMPRSS3, CCNT1, ACYP1, PHLDA1, DMC1, KCNE3, PIP, GFI1, FAM169A, TNFAIP2, AURKA, MEGF10, RGS16, RBFOX2, PARL, SLC25A10, SACM1L, AKR1C3, NDUFB5, FBL, ADM, GATA2, B3GALT4, ZFAND6, MT1X, TIMP3, TGFBI, APOBEC3H, RYK, ABAT, KLF1, DNASE2, BCL3, KLF6, EMP3, ASF1B, PRSS12, SERPINB5, UBR4, JUNB, CHUK, LCN2, ECRG4, RRAS, RPS6KB2, CLDN8, ATP6V1F, SSX2IP, CCT8, SUMO3, KRT18, DMTN, P4HA1, HYAL1, SCN3B, PLK2, SARDH, MSN, RPL31, ARMH1, BCL2, PABPC1, CELA2A, BCL11A, HK2, HEY2, FOXD4, MET, EIF2B5, CRIM1, AQP3, PRDM10, NUMA1, IKBKG, CNIH4, IMPA2, CDH16, XPC, ALOX5AP, RITA1, EPS8L2, KCNQ1, MREG, PFDN2, SIRT4, PKD1, ABTB2, CACNA1E, SLC18B1, CDH13, CDO1, COL13A1, PCP4L1, ITPR1, TAF9, FOS, PSMB1, SGK1, CD69, IGFBP4, PIDD1, LCAT, CAPN3, MAFB, APLP1, CALCA, RIMBP3C, SLFN12, AP2M1, PAK4, RPS13, DET1, HTRA1, ATP5ME, CADM1, DUSP1, ZNF385A, FBXL6, GREM1, FGF5, CAPN5, MUL1, DICER1, DEPDC1, PTH1R, SLC30A1, BDKRB1, SMPD1, TCF4, ETFA, PASK, CDK4, GADD45A, FANCC, ZCCHC24, MAGOH, SSR3, PPBP, FAM111B, IKBKB, EPHA2, LCP1, ST3GAL4, HP, BCL2L11, E4F1, PRR9, SP110, CKS2, THBD, ADH1C, PLCE1, ST6GALNAC4, SIRT5, PSMA6, HDAC5, PUS7, AXL, BIRC5, DLC1, AGPAT3, SESN1, BCL2L1, ANKRD52, ICAM1, SSUH2, NAV2, CLN8, BMAL2, PLEKHG2, MAD2L1, GLRA2, PDLIM7, CSTF3, N4BP2L2, CDK1, ARPP19, ANK1, AMH, TNFAIP3, KRT19, PSMA4, IFRD1, RIOK3, RAC1, CXCL1, SLC30A3, EI24, TMPO, EPAS1, DDIT3, NET1, CCNB2, CENPE, TRIB3, ALDH1A3, MYOC, CELF1, POU4F1, ANK2, PRKD3, ONECUT2, IFNGR1, ERBB3, FBXO32, SUOX, HIF1A, CNTROB, NAP1L4, CUL1, GNL3, ACSF2, ARHGAP27, FAM204A, MYBPH, RBPJ, STEAP3, ZSWIM8, SLC6A3, SLC30A5, PPFIA1, NDUFS3, ANKRD1, NAP1L1, LPAR6, ANKZF1, VPS50

Column: 41467_2024_45902_MOESM10_ESM.xlsx-Tab3_GSEA_GMT_Gene_Set-Unnamed_17
Genes (331): SEPTIN10, IGFBP3, ANLN, CDK2, KRT16, ORMDL1, YTHDF3, BLZF1, PLPP3, SLC9A3, BRDT, ATF2, TSPAN13, ASAP1, JUND, CSNK1D, ADM, RAC1, SLN, POSTN, HIF1A, DNMT3B, EIF2S2, CA9, ALPI, ADD2, UHRF1, PENK, SMARCC1, ASS1, SLC4A8, AIRE, AARS1, VEGFA, GATM, AKR1B10, PEDS1, FAM120A, KLF10, CHST8, ARRDC3, TLN1, RPRM, HK1, LTBP2, LHX8, TTC19, ANK2, GPR87, EIF4A1, SMAD6, ALPK2, CPT1B, TBL1X, ADCY9, BEND6, IFRD1, SLC16A9, FABP2, CELF2, SLC30A8, TSPYL5, SDHA, KLF6, TRIM22, LRIG1, NONO, SIRT5, ATAD2, SGCG, D2HGDH, HTRA1, NOTCH1, PTPRR, PREX1, COX8A, SMOC1, TPD52, NIPAL3, NEK7, HNRNPD, NFKB1, CACNA2D3, FABP5, ERBB4, SPARC, CHMP2A, PTGDS, PRIM1, FMO1, CNR2, ANAPC4, ARSJ, CSTA, ZNF287, RAD21, GAGE7, ADORA3, NPR3, SULT2B1, ATP8B2, PSMD7, RSF1, HES6, AMY2A, CDC40, TGM1, ACTR3, TMEM243, PSMA7, IFNGR2, FKBP9, ALDH3A1, CCNT1, ESAM, CEBPB, PKM, FLOT1, ADAM19, ZNF576, ANKS1A, TMEM47, FGF6, CPT1A, DEPDC1B, UQCR11, CACNA1F, GPX1, GPT2, SLC39A7, MYL4, ZNF395, ARHGDIG, PCNA, METTL3, IER3, ARHGAP15, CALD1, ETFB, CCL2, RAB3GAP1, EFNB3, BMP7, KCMF1, RIPK1, TSC2, NDUFB6, FGF7, APLP1, KNSTRN, C19orf12, COL6A3, ROCK1, IFI35, REEP4, GPA33, G0S2, CD55, PPDPFL, HDAC6, ADAM12, IP6K2, SMARCA5, PTP4A1, JAG1, MDFIC, AGPAT4, GMEB1, RGS2, CD2BP2, AURKA, BAX, EPHA2, CCNJ, GATA3, ZIM2, SLC6A14, RNH1, GTF2H1, CCND2, FOXD4L1, GSN, NRTN, CHRND, ERMAP, ZNF638, TRA2A, SF3B2, PSMB2, PDP1, CDHR5, IL33, GJA1, SLC39A3, MGAT4A, MAPK1, NOX1, UNG, CFAP263, NRP2, BCL2L11, SPTBN1, MARCKS, RUNX1, CASP8, CCNB3, RPL35A, H2AC25, CXCL12, MYH8, LAMA2, UTS2R, DTWD1, KANK1, SLC35A2, PSAT1, ALYREF, SLC7A11, TP53, MMP14, CBL, ELK3, FOSL1, CCS, PERP, MT1B, BCL7A, CASP1, NOLC1, RHCE, HBEGF, CEP57, TLE4, APBA1, AIPL1, COL11A1, IL10RB, SPIN4, CEACAM6, PBRM1, SLC2A3, DTX2, AURKB, GMFG, RAN, GUSB, FAAP100, DDAH2, ASAH1, ELL2, ANXA7, FNDC3B, HELLS, COL1A2, PRKX, TRO, ALDH1A3, RNASET2, TNFRSF21, SAPCD2, ASB16, ERRFI1, ACIN1, ACAN, TRIB1, CEP55, CAMLG, AQP3, SPOCK1, NCOR2, CEP350, SELENOS, SPCS3, RUNX3, ACLY, TIAL1, PLOD2, WRN, ANGPTL2, SERGEF, KIF2C, RGCC, PHF2, ARRB2, CDC25A, CDYL, PSMA3, CDK1, TEAD4, TTK, CDCA8, AKAP12, BIRC3, VEZT, BAMBI, RFC2, PTCH1, NCS1, CNN1, COMMD8, EHD3, IRF4, GDF15, PDLIM4, MYOG, NYNRIN, FOSB, SLC39A6, HEY1, GAS1, TP73, PDPK1, DKK3, SRPRB, FBN2, APBA2, NDUFS7, SPINK1, CDC42EP3, CSPG5, CD83, CORO1A, MCM2, ERCC2, GPER1, PPP2R3C, SPRING1, MAFF, ESR1, MYH7, SLC15A3

Column: 41467_2024_45902_MOESM10_ESM.xlsx-Tab3_GSEA_GMT_Gene_Set-Unnamed_18
Genes (327): CDK6, TEAD1, HMGCLL1, TCIRG1, CHORDC1, MTOR, FGFR1, MSH2, ENTPD2, ACOT12, CREBZF, RALBP1, CXCL12, GADD45B, BYSL, CXCL3, MYH8, ARHGAP5, CLGN, RECQL5, BIK, DLC1, KAT6B, ARHGAP6, SUPT3H, NQO1, EIF4A2, CENPA, ALDH3A1, MEOX1, SPDL1, POLR2I, PHLDB1, ANAPC5, MICAL3, CD24, AVEN, NUDT21, MYOG, HSPA1B, GPR32, TCF3, TIMP2, DBF4, UHRF1, PSMA2, GALNT13, MT2A, RHAG, KDM4B, CDIPT, PFAS, GLUD1, RAB6A, ARHGEF2, CEBPB, CUL1, INA, GATD3, SOD2, TCF7L1, CPNE8, REL, MCM4, MAPT, SLC45A3, MUC13, ETFDH, PPP1R15A, MYL1, SMARCC1, ADAM8, RPL37A, RUMY1, KIF2C, ATF7IP2, NMNAT2, ATF4, SLC22A6, MTF2, ACTR6, PDLIM1, CTBP2, ADH5, CC2D2A, CDC16, EPAS1, BET1, CLU, ASAH1, CD151, AP1S2, CCDC190, EIF4EBP1, RORC, ALPI, NEO1, A2M, CSNK1A1, SF3B3, ZCCHC24, BCHE, RHOBTB3, NFKBIA, RASSF1, GPM6B, SIX1, GLI2, PFKFB1, UQCRB, CXCL1, INSIG1, ARG2, PAX5, ATF3, SFXN2, GCN1, IL1RAPL1, AKT1S1, ALDOA, BCL2L1, TTN, CCNT2, S100A11, PTPN13, ITGA3, ENKD1, FAT2, FST, RSPH6A, SLC30A4, KDM6A, TNFSF9, BIRC3, NBEA, FOXD4L6, DNAJB9, TNP1, ADAM28, SF1, ABAT, DIAPH1, WDR45, CCN2, BRSK1, RPTOR, RAB3GAP1, ANKRD17, C1orf21, CCT6B, PSTPIP2, CFP, RIOK2, HCLS1, ALDH3B2, WWTR1, P2RX5, ADCY9, SAT1, GALC, SLC14A1, EEF1E1, CAB39, SPP1, C1QBP, NDUFS7, VDR, CNKSR1, HELLS, CANX, RFX2, TIMM17A, PRKAR2B, CDKN1A, OXTR, FAAH, HDAC8, MOXD1, NUP58, ATAD2, SIRT1, TET1, H2AC6, PCYOX1, ANKS3, ERCC3, TREX1, AUTS2, FZD8, LYN, CDH16, ZNF331, MLH1, MDK, MYLK, ARAP3, BIRC5, HEXIM1, MEX3A, ALPG, MKI67, BCKDHB, PSMB1, SLC4A7, ANKRD6, SLC30A6, OR3A3, DCAF8, ATAD3A, KIAA0319L, MN1, TUBA4A, WFDC1, TLE3, RPN1, CTSC, PCDHB1, RBM12, GABRA3, P4HA2, HK3, ID2, IDH1, PGM1, ZNF407, ARRB1, SLC18B1, NCAPH, SLC9A5, U2AF1, ZNF503, NCOR1, MPZL2, CPT2, OASL, GDF15, PSMB3, ATP5F1A, ASB1, FGF7, CASP8AP2, CACNA1G, HIPK3, ARHGEF25, CCND2, MSX2, BCL2L14, ACO2, PAGE4, ASRGL1, ASB3, PPARGC1A, MYH11, CNN3, ANXA4, UCP3, RGS10, WDR43, NR5A2, AMIGO2, DDIT4, CYSTM1, AGRN, BAX, PTN, LUM, APBA3, MIOX, THEM4, GYG2, MAML1, WNT1, SET, APAF1, ASPH, WNK3, FYB1, GABPB1, NFS1, ADTRP, INHBE, GRB2, CDK5R1, PPM1D, SCYL2, SESN2, AP4B1, CCNE1, JAKMIP2, POLR2C, ACTA2, MAN1C1, SERPINB3, SLC16A10, ALOX5, PPAT, CHD7, RWDD3, KLF6, WDR77, EGFR, BCOR, CEND1, ANO2, APP, ZNF514, TPM1, LYPD3, BTBD2, ALDOB, CLTC, CKB, TIMMDC1, ARMCX4, MYEOV, HOPX, SYT4, NUP62, AURKB, RYBP, RACGAP1, KLHDC3, ASMTL, SEMA6A, NFIB, ABHD17B, CISH

Column: 41467_2024_45902_MOESM10_ESM.xlsx-Tab3_GSEA_GMT_Gene_Set-Unnamed_19
Genes (322): MAN1B1, RPS15, GLRX, EBI3, ADAM20, BTBD3, HSD17B2, MCM5, CDC25A, ATF3, NOD2, ASB4, SOD3, PPP3R1, POLG2, SQLE, DNAJA1, TGIF1, LAMC1, GADD45A, JARID2, IL18BP, DNAL4, MPIG6B, TGFBR2, ISL1, TNNC2, DUSP1, RALBP1, CD34, FRMD5, ACTN2, AURKB, CLCN5, BCL2L14, MYO10, GABRQ, RABEPK, VGLL2, GNG12, THRB, MICAL1, FHL2, CCDC25, MAF, HGF, IKBKB, CCNB3, KIF21B, MAPK3, NDUFS6, KARS1, VCAM1, FGF8, DKC1, IFRD2, METTL1, LGALS1, ANKS6, SOCS3, ZNF230, ADAM28, PRKAR2B, DACT1, CREB1, DBN1, SESN2, CD48, ALK, GINS4, CRBN, ORC4, TAF3, GABARAPL2, ATF7, MSLN, TTC19, BNIP3L, ATAD3B, SPINK13, KIF5B, POLB, KAT2A, AQP3, ALX3, FOXA1, ETV5, GADD45B, TERF1, KLF2, FOXG1, CA10, GBP1, CDC7, AKR1C2, MYCN, AIF1L, NTN3, ASF1B, VPS13C, DNMT1, HNF4G, UBE2E2, PVALB, PPDPFL, FRAS1, SDC3, AHSA1, NETO1, SMARCC2, APC, SMCHD1, MTSS1, XPNPEP2, ZHX2, TIMP1, BRSK2, RUMY3, NR4A3, TRIM4, ASS1, NAV3, PIDD1, IL1A, ANXA10, GRIN3A, GALNT15, SCARA3, ACSL3, TBX3, TBCCD1, RAPSN, CITED2, CNN1, TUBB3, CLEC16A, DACH1, LRP4, ACTR8, CD24, TSPYL2, NDUFB4, HSPA1A, SLC39A4, MCM2, RPS8, HEG1, ASNS, TNFRSF10D, NEGR1, CLCN7, HELLS, RABL6, SUCLG2, CACNA1H, DBT, ARHGAP29, TNFRSF19, FSTL3, ECT2, NCOA3, PSMB4, AQR, RANBP1, SIRT1, ALKBH4, ACTB, GCH1, FGFR4, S100A8, ACP5, MAGEA4, APOBEC3F, ADRB3, NAP1L1, BMP6, IRF8, BLVRA, AQP9, NCBP2, TANK, RIPK4, FKBP10, TXNRD2, PGR, TSC1, SUPT6H, ABCG1, DNAJC12, COL19A1, CDC5L, BICDL1, MYL1, PTTG1, H1-4, OTUB2, HCST, ARSI, MND1, MGLL, C5, SEC63, CDK1, SUPT4H1, ERMAP, PLAU, ZC3H14, FGFR3, CA8, DOK1, MOG, COX4I1, BPIFB1, VAV3, CALD1, CHN2, AKT1, ARNT2, C1orf116, RNF17, AMPD3, KIF20A, UQCRQ, PRXL2C, PLEKHH3, ID1, MRPL9, TRAPPC3L, DDX10, ACTR2, BBC3, ABCB9, STC1, GDAP1L1, GAS6, EPHA2, CKS2, BAG1, ARPP19, IRS2, ALPG, TAL1, CD3D, PAX3, KMO, ZNF34, BIRC3, CD68, PRKG2, GSTM4, PSMB2, SEPTIN6, TPM2, PSAT1, SLC24A3, DEPDC1, GAL, HMOX1, TULP4, PCDH1, TLE1, LY6G6C, WSB1, KISS1R, ENO1, CXCL10, CENPI, SERPINI2, SRSF9, EPHA5, TNFRSF11B, USF2, BARD1, ESRP2, ADH4, HNRNPUL1, BCL11A, PPP2CA, ID3, HSPA8, NGLY1, NEFM, COPA, PNMA1, H1-2, BMP4, RRAD, RIMS2, SLC6A15, PSMD13, ADD2, FNDC5, SLC2A1, PGAM1, DSP, GALR2, RGS16, BID, NDUFV1, COX6A1, PSMF1, PPIB, PITX2, PPP4R3B, MYC, CDKN1A, ADM, CNR1, ELOC, ALDH1B1, EIF4B, GAL3ST1, CSNK2A2, CX3CR1, CCNO, INSIG2, SERPINB9, S100A2, AHNAK, SQSTM1, CD200, ANKS1A

Column: 41467_2024_45902_MOESM10_ESM.xlsx-Tab3_GSEA_GMT_Gene_Set-Unnamed_20
Genes (324): PSIP1, USP9X, HSPA6, CENPM, ACIN1, ARHGAP25, CXCL1, BIRC5, ATP5MC2, SIX1, CACNA1I, HYPK, RAB3IP, SCHIP1, ZNF264, ELAVL2, MMD, SLC2A2, FOXL2, BANF1, ID1, BCL2, TPM3, CDKN2C, BCL2L14, NDUFA5, APOBEC3G, TRAF2, JUP, DUT, FLT1, CCL2, CCNB3, ATG10, SPATS2L, LAMTOR5, ZNF473, EPHB2, SIVA1, MAP3K8, FGF9, AMZ1, ANAPC16, CALCRL, ASB5, EIF4B, SPDL1, MCM7, SERPINI1, ALKBH5, PYGB, RAB21, SYNGR2, CAMKK2, GJB2, MDM4, TBX21, FOXF1, RBBP5, S100P, TSPAN17, BBC3, LOX, ACSL1, CDH11, CLCA1, ALDH3A1, GHR, PDE4DIP, IFI16, C3orf62, STARD4, ARGLU1, COX5B, GABBR1, PPL, NMD3, TRIB1, RUMY4, RAD51C, MYL2, ATP11B, NGF, POLR3D, ARID5B, SMARCD1, SH3GLB1, HDDC2, RPL31, NONO, CHAC1, PPBP, ARPC4-TTLL3, CBX3, MUCL1, APBA3, TGM2, C4BPB, MMP2, CXCR4, RPL37, TP53I11, TNFRSF11B, COPB1, FBL, ZFP36L2, NDUFS7, DUSP4, ATP2B4, IFI30, SOX9, SNAPC1, TMEM125, ARHGDIB, AKR1C2, CDON, TIMM50, PGRMC2, ADAR, GSDMD, ZNF395, TOP2A, ATAD2, TPD52L2, CAMSAP2, DNAJC12, MYCN, RIPK2, PEX16, PRKAR2A, ANKRD11, AP2B1, RPAP3, MPPED2, SLC30A3, BMP1, TPX2, PINK1, CFAP96, ADSS2, E2F2, MARCHF8, U2AF2, HSPB1, CYP24A1, BAX, GADD45A, RHOBTB3, NPM1, PDGFB, YPEL1, PSMB3, BID, EFEMP1, RAB5A, MYBPH, AKAP12, BRD2, IFT57, CYTL1, BNIP3, PRIM1, PACSIN2, DDIT3, COL3A1, ANXA8L1, CLEC7A, CITED2, AK4, ADGRA1, FGF18, ZNF207, SLC30A5, EDN2, HOXA9, KDM6B, NOP16, ATF3, ATP5MC1, GNAI1, ACTL6A, RANBP2, MED24, IL6R, ZBED2, MUC1, PSMB5, CA7, HDAC6, CDKN2A, TTK, PBK, ATP13A3, SIRT4, GCA, ZWINT, MAPK1, LRRC58, FAIM, CNTN2, PDGFRL, MYC, TUFM, ZNF814, WFDC2, PFKP, TP53, TNNI1, H2BC11, PNO1, VGF, MGAT2, KLB, CDA, ANKRD30A, CDK2, ICAM1, C3AR1, SFRP1, BNC2, POU3F1, ASPH, ARCN1, CDC7, ANK3, DARS1, VIPR2, CCNE1, DNMT1, INSIG2, CLIC3, ALX3, NIBAN1, UBE2J1, H2BC21, IFNG, APOBEC1, RFC1, CENPE, TPGS2, CLIC2, EARS2, NLRP2, CKS1B, POLR3G, GTPBP2, RSBN1, CD79B, TMC8, CNPY4, CHUK, VIT, AMD1, XAGE1A, SLC39A14, CDK14, HCFC1R1, IGFBP2, TRIAP1, MYOD1, MLLT11, IL1A, ANKRD1, CORO1A, WRAP53, COL1A1, RBM48, MCM2, GNAS, TAL1, NFYA, NEB, PGAM2, MAFB, TBL1X, TRIM44, L1CAM, SERPINB5, CUL4B, CERS6, TYMS, WFDC1, HLA-DRA, RNMT, SYN1, ADAMTS12, BBS9, FURIN, SLC16A4, IRF9, TIMP2, BIRC3, CYP46A1, PLAUR, GTF3C1, RANGAP1, LDOC1, CCND1, PLEKHG5, SPTBN2, PTPN6, FAM9B, UNC93B1, UBE2L6, IGFBP4, DHODH, ARFGAP3, AHNAK2, AKT2, NKX2-1, POLD3, H1-2, HMGA1, FAT4, KIT, NID1, TXNIP, CHMP4B, MAD2L1, BMP2, EIF4E, ADAMTSL5, ENTPD7, PLTP
